Gene lists read by software from the paper's tables and supplementary files (Rummagene). Names were converted to human gene symbols, whatever the organism studied; row order is not kept.

Genes (17): GLP1R ABL1 GSR DAPK1 EGFR DCK IMPA1 GNAS CHIT1 ARRB1 ITPKA GMPR2 GCG GSTT2 ADK GNGT1 RAN
Column: fendo-13-1097612.nxml--LIGA_group
Caption: the study. In the core network, all nodes had a degree greater than 3. **Table 3**  The proteins of key protein-metab1ite network in the DU and LIGA groupsProteinGLP1RGNASLEG3EGFRTAP1AMPKHXK4GMPR1FKB1AAMY1ACCL5Arl5bBCAT2KTHYAKT1HINT1HXK1P07741P06737CBR1

Genes (12): AKT1 CBR1 BCAT2 TAP1 GMPR HINT1 EGFR HK1 AMY1A CCL5 GNAS GLP1R
Column: fendo-13-1097612.nxml--Unnamed_4

Paper: PMC9846071
